Paper: PMC8927907 (part 7 of 7)
Gene lists read by software from the paper's tables and supplementary files (Rummagene). Names were converted to human gene symbols, whatever the organism studied; row order is not kept.

Column: mmc9.xlsx-14_darkmagenta_Cluster_Genes-ensembl_gene_id; mmc9.xlsx-14_darkmagenta_Cluster_Genes-hgnc_symbol
Caption: Table S8. Up_Pos WGCNA Clusters Functional Annotation, related to Figure 4A
Genes (86): ABCE1, AMD1, ANXA5, ARF4, ARPC2, ASNS, ATIC, ATP1B3, BIRC2, BRIX1, C3orf38, C7, CCT6A, CD55, CHCHD3, CXCL12, DCAF13, DDX21, DKC1, DNTTIP2, EIF2S1, EIF5B, FEZ2, FXN, GAR1, GNAI3, GSPT1, HNRNPA3, HNRNPAB, HUS1, INO80, ISG20L2, KRT80, LRRC59, LSG1, MAK16, MED8, MRPL9, MRTO4, MTHFD2, MTRF1L, MYC, NAA15, NIP7, NOL10, NOLC1, NOP14, NOP56, ORC5, PAK1IP1, PNO1, POLR1E, PPIF, PRMT3, PRPF38A, PSMD13, PSME3, PTRH2, RAB1A, RAN, RBBP8, RFC2, RPN1, RRS1, RSL1D1, SERBP1, SERP1, SLC7A11, SMIM15, SMS, SNRPD1, SRSF2, TAF13, TIMM10, TIMM17A, TINF2, TSR1, TTL, TUBA1C, TXNRD1, UBE2N, UCHL3, USP31, VTA1, WDR74, YWHAB

Column: mmc9.xlsx-24_red_Cluster_Genes-ensembl_gene_id; mmc9.xlsx-24_red_Cluster_Genes-hgnc_symbol
Caption: Table S8. Up_Pos WGCNA Clusters Functional Annotation, related to Figure 4A
Genes (36): ADNP2, ANP32B, ATF4, CDV3, CREG1, DNAJC2, EIF3F, FOXP1, HNRNPD, HNRNPM, KLF11, MBD2, MCM6, MIS18A, MSANTD3, NOA1, NRBP1, NSFL1C, OXA1L, PCBP2, PITPNB, PPP1R15A, RAC1, RNF10, RNF4, SET, SFPQ, SLC25A3, SMARCD1, SRRD, SYNCRIP, UBAP1, UBE2D1, UBE2R2, VCP, XRCC5

Column: mmc9.xlsx-33_cyan_Cluster_Genes-ensembl_gene_id; mmc9.xlsx-33_cyan_Cluster_Genes-hgnc_symbol
Caption: Table S8. Up_Pos WGCNA Clusters Functional Annotation, related to Figure 4A
Genes (17): AMMECR1, AP1S3, ARHGAP29, ARSJ, DPY19L1, ERI1, EXOSC2, HEATR1, LBR, NABP1, SAMD9, SLC30A6, SRPK1, TARDBP, TBCCD1, TMEM184C, WDR75

Column: mmc9.xlsx-0_darkgrey_Cluster_Genes-ensembl_gene_id; mmc9.xlsx-0_darkgrey_Cluster_Genes-hgnc_symbol
Caption: Table S8. Up_Pos WGCNA Clusters Functional Annotation, related to Figure 4A
Genes (25): ANP32A, AP1S2, AP2M1, APP, ARRDC4, C1orf174, CCNB1, CHEK1, CTSZ, DNAJB9, HSPA6, INSIG1, LAPTM4B, MANF, MARS2, MDFIC, MXI1, PCCB, PERP, PLOD2, RPA2, SIRAL2, STC2, TBP, TRIB3
